Paper: PMC3971342
Gene lists read by software from the paper's tables and supplementary files (Rummagene). Names were converted to human gene symbols, whatever the organism studied; row order is not kept.

Column: gm517.nxml--Baseline_biomarker
Caption: E + P trials. For stroke, positive correlations of B2M with each of IGFBP2, IGFBP**4**  ORs (95% CIs) for a 30% baseline biomarker increment, from analyses that combine trials and treatment arms in the WHI postmenopausal HT trials, with biomarkers simultaneously modeledB2MIGFBP2IGFBP4IGFBP6HPXTreatmentbTrialb
Genes (5): B2M, ORM1, IGFBP1, THBS1, CFD

Column: gm517.nxml--Baseline_biomarker_1
Genes (5): IGFBP6, B2M, HPX, IGFBP2, IGFBP4
